Paper: PMC7593586
Source: Rummagene, which extracts columns of genes from supplementary tables. Genes are given as human symbols even where the study used another organism, and not in the table's order.

Column: main.nxml--ENSEMBL_ID; main.nxml--Symbol
Caption: (model 1) and IEL density (model 2) changes to 4 genes for each model (**Table 2**)  Model 1 (VH:CrD) and Model 2 (CD3+ IEL Density) CoefficientsModel 1 (VH:CrD prediction)ATP8B2PLA2R1PDIA3TM4SF4Model 2 (IEL density prediction)CCL5AC004067.6SLC15A1
Genes (24): ABCB1 ABCG1 ABCG5 ACAT1 ATP1B3 ATP2B1 CALM1 CIDEC CREB3L3 FLVCR1 LSR RNF5 SAT2 SLC12A2 SLC13A2 SLC28A2 SLC2A12 SLC30A10 SLC36A1 SLC39A4 SLC46A1 SLC6A19 TFRC UBC

Column: main.nxml--Term
Genes (6): ATP8B2 CCL5 PDIA3 PLA2R1 SLC15A1 TM4SF4

Column: mmc1.xlsx-diff_transcriptome-ensembl_id
Caption: Supplementary Table 1Differential Intestinal Mucosal Gene Transcriptome for PGC vs GFD and PGC vs DC Group Comparisons
Genes (486): ABCA10 ABCB1 ABCC2 ABCG1 ABCG5 ABHD2 ABHD6 ACADM ACAT1 ACE ACE2 ACKR4 ACO2 ACOT7 ACOX1 ACSF2 ACSL5 ADGRB3 ADH4 ADI1 AGMO AGR2 AK1 AKR7L ALDOB ANAPC7 ANGPTL4 ANLN ANO5 ANPEP ANXA13 AOC1 APOA1 APOA4 APOB APOC3 APOL6 APOLD1 AQP10 ARHGAP8 ARL14 ASAH2 ASPM ATP1B3 ATP2B1 ATP8B2 BANK1 BICD1 BIRC3 BRIP1 BST1 BST2 BTBD8 BTD BTG1 BUB1 C19orf33 CACNA1D CALM1 CAMK2N1 CAPN13 CARD16 CASP1 CCDC138 CCDC152 CCL5 CCND1 CCNG2 CCT2 CD24 CD36 CD3G CD63 CD68 CD82 CDC20 CDCA8 CDHR2 CDHR5 CDK1 CDK6 CDKN1A CEACAM1 CENPE CENPF CENPU CENPX CEP55 CERK CFI CIDEB CIDEC CIITA CLDN4 CLSPN CLSTN2 CMBL CMPK2 CNGA1 COL25A1 COL4A5 CREB3L3 CTSE CXCL14 CYBA CYP2C9 CYP3A4 CYP3A5 CYP4F3 DACH2 DAPK2 DCC DDHD1 DDX60 DEPDC1 DEPDC7 DERL3 DLGAP5 DMBT1 DNAH14 DNAJA1 DNAJC10 DOCK2 DUSP6 DUT E2F5 E2F8 EAF2 ECHDC2 EEFSEC EEPD1 EGLN3 EIF4EBP2 ELAPOR1 ENO1 ENPP2 ENPP3 EPB41L4B EPCAM EPHB2 EPHX1 EPN1 EPSTI1 ERBIN ERI1 ETV7 F11 F2RL1 FAHD1 FAM13A FAM184A FAM3D FBP1 FBRSL1 FCRL5 FGL2 FHL2 FKBP11 FLVCR1 FMO5 FOLH1 FOSL2 FOXM1 G6PC1 GALNT6 GATAD1 GATM GBP1 GBP2 GBP4 GBP5 GCLM GCNT4 GGCT GPA33 GPAT3 GPC6 GPX4 GRAMD1B GRB10 GTF2E2 H1-5 H2AZ1 HACL1 HERC4 HGD HHLA2 HKDC1 HLA-B HLA-C HLA-E HMGB2 HMGCS2 HMMR HPGD HRH2 HSD17B11 HSP90AA1 HSP90B1 HSPA5 HSPBP1 HSPH1 IDH2 IFI27 IFI27L1 IFI30 IFI44L IFITM1 IFITM3 IFNLR1 IGFBP2 IGSF23 IL32 IL6R IRF1 IRS2 ISG15 ISG20 ITGA2 ITM2B ITM2C IYD JAK2 KAZN KCNIP4 KCNQ1 KIF12 KIF14 KIF18B KIF20B KIF23 KIF4A KLF4 KLHL24 KNTC1 KPNA2 KRT20 KRT8 LAMA3 LAMB3 LAP3 LCT LDHA LDHB LGALS9 LITAF LPL LRRC59 LSR MAF MANF MAOB MAPRE1 MATN2 MCM4 MCM5 MDK MEP1B MFSD8 MKI67 MLXIPL MME MPHOSPH9 MS4A10 MS4A18 MS4A8 MT1G MTARC2 MUC13 MUC2 MXD1 MXI1 MYO7B MYZAP MZB1 NAA15 NCAPG NCOA4 NDC1 NDUFA6 NELFE NELL2 NHS NIBAN1 NLGN4X NLRC5 NOP56 NOS2 NRG1 NRG3 NRXN1 NUF2 OAS1 OAS3 OAT ODC1 OGG1 OLFM4 OXCT1 PALS1 PAQR7 PARP14 PARP9 PBX1 PCK1 PCK2 PCNA PDIA3 PDIA4 PDIA6 PDK4 PDZK1 PEX11A PFKFB4 PHLPP2 PHYH PIM2 PLA2G12B PLA2R1 PLAAT4 PLAC8 PLEK PLIN2 PLOD2 POLQ POMP PPARG PPARGC1A PRAP1 PRC1 PRDM1 PRKAB2 PRKCB PRKD1 PRKG2 PRKN PRSS12 PSMB8 PSMB9 PSME2 PTGR1 PTH2R PTPN1 PTPRR PUS7L PYCARD RAB17 RAI14 RAN RASSF6 REG4 RETREG1 RETSAT RGMB RGS2 RHEX RHOBTB2 RHOC RIOK3 RNASEH2B RNF128 RNF5 ROR1 RSAD2 RTTN RUNDC3B S100A11 S100A16 SAMD5 SAMD9L SARM1 SAT2 SBDS SCO2 SCTR SDCBP2 SDF2L1 SECTM1 SELENOP SEMA3D SFXN3 SHMT1 SI SKIL SLA SLC12A2 SLC13A2 SLC15A1 SLC17A4 SLC19A1 SLC19A3 SLC25A21 SLC25A28 SLC28A1 SLC28A2 SLC2A12 SLC2A2 SLC30A10 SLC36A1 SLC38A1 SLC39A10 SLC39A4 SLC46A1 SLC4A7 SLC5A1 SLC5A11 SLC5A12 SLC5A9 SLC6A19 SLC6A4 SLC7A6 SLC9A7 SLIT2 SMIM24 SMOC2 SNAP23 SNRNP40 SORBS1 SORD SP140 SPINK4 SSRP1 ST6GAL1 STARD4 STAT1 STON2 STOX2 SULT1B1 SULT2A1 SYBU SYNE1 TAP1 TAP2 TBC1D2 TENT5C TFF1 TFRC THSD4 TLL1 TM4SF20 TM4SF4 TM4SF5 TMBIM1 TMC5 TMEM200A TMEM220 TMEM258 TNFRSF17 TNIP3 TOGARAM1 TOMM40 TOP2A TRAM2 TRANK1 TREH TRHDE TRIM15 TRIM31 TRMT61B TRPM6 TSHZ1 TSHZ3 TSPAN1 TSPO TUBA1B TXNDC5 UACA UBC UBD UBE2L6 UBL5 UGCG UGT2A3 UGT2B7 UHRF1 UNC5D VILL VNN1 WARS1 WARS2 XAF1 XBP1 XRCC4 ZC3H12C ZNF280D ZNRF3

Column: mmc1.xlsx-diff_transcriptome-gene_name
Caption: Supplementary Table 1Differential Intestinal Mucosal Gene Transcriptome for PGC vs GFD and PGC vs DC Group Comparisons
Genes (484): ABCA10 ABCB1 ABCC2 ABCG1 ABCG5 ABHD2 ABHD6 ACADM ACAT1 ACE ACE2 ACKR4 ACO2 ACOT7 ACOX1 ACSF2 ACSL5 ADGRB3 ADH4 ADI1 AGMO AGR2 AK1 AKR7L ALDOB ANAPC7 ANGPTL4 ANLN ANO5 ANPEP ANXA13 AOC1 APOA1 APOA4 APOB APOC3 APOL6 APOLD1 AQP10 ARHGAP8 ARL14 ASAH2 ASPM ATP1B3 ATP2B1 ATP8B2 BANK1 BICD1 BIRC3 BRIP1 BST1 BST2 BTBD8 BTD BTG1 BUB1 C19orf33 CACNA1D CALM1 CAMK2N1 CAPN13 CARD16 CASP1 CCDC138 CCDC152 CCL5 CCND1 CCNG2 CCT2 CD24 CD36 CD3G CD63 CD68 CD82 CDC20 CDCA8 CDHR2 CDHR5 CDK1 CDK6 CDKN1A CEACAM1 CENPE CENPF CENPU CEP55 CERK CFI CIDEB CIDEC CIITA CLDN4 CLSPN CLSTN2 CMBL CMPK2 CNGA1 COL25A1 COL4A5 CREB3L3 CTSE CXCL14 CYBA CYP2C9 CYP3A4 CYP3A5 CYP4F3 DACH2 DAPK2 DCC DDHD1 DDX60 DEPDC1 DEPDC7 DERL3 DLGAP5 DMBT1 DNAH14 DNAJA1 DNAJC10 DOCK2 DUSP6 DUT E2F5 E2F8 EAF2 ECHDC2 EEFSEC EEPD1 EGLN3 EIF4EBP2 ELAPOR1 ENO1 ENPP2 ENPP3 EPB41L4B EPCAM EPHB2 EPHX1 EPN1 EPSTI1 ERBIN ERI1 ETV7 F11 F2RL1 FAHD1 FAM13A FAM184A FAM3D FBP1 FBRSL1 FCRL5 FGL2 FHL2 FKBP11 FLVCR1 FMO5 FOLH1 FOSL2 FOXM1 G6PC1 GALNT6 GATAD1 GATM GBP1 GBP2 GBP4 GBP5 GCLM GCNT4 GGCT GPA33 GPAT3 GPC6 GPX4 GRAMD1B GRB10 GTF2E2 H1-5 H2AZ1 HACL1 HERC4 HGD HHLA2 HKDC1 HLA-B HLA-C HLA-E HMGB2 HMGCS2 HMMR HPGD HRH2 HSD17B11 HSP90AA1 HSP90B1 HSPA5 HSPBP1 HSPH1 IDH2 IFI27 IFI27L1 IFI30 IFI44L IFITM1 IFITM3 IFNLR1 IGFBP2 IGSF23 IL32 IL6R IRF1 IRS2 ISG15 ISG20 ITGA2 ITM2B ITM2C IYD JAK2 KAZN KCNIP4 KCNQ1 KIF12 KIF14 KIF18B KIF20B KIF23 KIF4A KLF4 KLHL24 KNTC1 KPNA2 KRT20 KRT8 LAMA3 LAMB3 LAP3 LCT LDHA LDHB LGALS9 LITAF LPL LRRC59 LSR MAF MANF MAOB MAPRE1 MATN2 MCM4 MCM5 MDK MEP1B MFSD8 MKI67 MLXIPL MME MPHOSPH9 MS4A10 MS4A18 MS4A8 MT1G MTARC2 MUC13 MUC2 MXD1 MXI1 MYO7B MYZAP MZB1 NAA15 NCAPG NCOA4 NDC1 NDUFA6 NELFE NELL2 NHS NIBAN1 NLGN4X NLRC5 NOP56 NOS2 NRG1 NRG3 NRXN1 NUF2 OAS1 OAS3 OAT ODC1 OGG1 OLFM4 OXCT1 PALS1 PAQR7 PARP14 PARP9 PBX1 PCK1 PCK2 PCNA PDIA3 PDIA4 PDIA6 PDK4 PDZK1 PEX11A PFKFB4 PHLPP2 PHYH PIM2 PLA2G12B PLA2R1 PLAAT4 PLAC8 PLEK PLIN2 PLOD2 POLQ POMP PPARG PPARGC1A PRAP1 PRC1 PRDM1 PRKAB2 PRKCB PRKD1 PRKG2 PRKN PRSS12 PSMB8 PSMB9 PSME2 PTGR1 PTH2R PTPN1 PTPRR PUS7L PYCARD RAB17 RAI14 RAN RASSF6 REG4 RETREG1 RETSAT RGMB RGS2 RHEX RHOBTB2 RHOC RIOK3 RNASEH2B RNF128 RNF5 ROR1 RSAD2 RTTN RUNDC3B S100A11 S100A16 SAMD5 SAMD9L SARM1 SAT2 SBDS SCTR SDCBP2 SDF2L1 SECTM1 SELENOP SEMA3D SFXN3 SHMT1 SI SKIL SLA SLC12A2 SLC13A2 SLC15A1 SLC17A4 SLC19A1 SLC19A3 SLC25A21 SLC25A28 SLC28A1 SLC28A2 SLC2A12 SLC2A2 SLC30A10 SLC36A1 SLC38A1 SLC39A10 SLC39A4 SLC46A1 SLC4A7 SLC5A1 SLC5A11 SLC5A12 SLC5A9 SLC6A19 SLC6A4 SLC7A6 SLC9A7 SLIT2 SMIM24 SMOC2 SNAP23 SNRNP40 SORBS1 SORD SP140 SPINK4 SSRP1 ST6GAL1 STARD4 STAT1 STON2 STOX2 SULT1B1 SULT2A1 SYBU SYNE1 TAP1 TAP2 TBC1D2 TENT5C TFF1 TFRC THSD4 TLL1 TM4SF20 TM4SF4 TM4SF5 TMBIM1 TMC5 TMEM200A TMEM220 TMEM258 TNFRSF17 TNIP3 TOGARAM1 TOMM40 TOP2A TRAM2 TRANK1 TREH TRHDE TRIM15 TRIM31 TRMT61B TRPM6 TSHZ1 TSHZ3 TSPAN1 TSPO TUBA1B TXNDC5 UACA UBC UBD UBE2L6 UBL5 UGCG UGT2A3 UGT2B7 UHRF1 UNC5D VILL VNN1 WARS1 WARS2 XAF1 XBP1 XRCC4 ZC3H12C ZNF280D ZNRF3
